Paper: PMC12346928
Gene lists read by software from the paper's tables and supplementary files (Rummagene). Names were converted to human gene symbols, whatever the organism studied; row order is not kept.

Column: jcm-14-05200.nxml-Table_4-PHO_Patients
Genes (8): QPCT, BCR, NUMBL, HTT, CNST, STS, RTEL1, MID1

Column: jcm-14-05200.nxml-Table_4-Unnamed_2
Genes (6): NUMBL, BCR, STS, MTA2, RTEL1, HTT
